Paper: PMC8071103
Source: Rummagene, which extracts columns of genes from supplementary tables. Genes are given as human symbols even where the study used another organism, and not in the table's order.

Column: pharmaceutics-13-00555.nxml--Samples
Caption: linear plot region (between 4 and 24 h). According to the results shown in **Table 1**  Permeation parameters according to experimental permeation data of DoE formulations and RF. Data are mean ± SD, n = 3F1F2F3F4F5F6F7F8F9F10F11RF
Genes (9): F8 F5 F7 F3 F10 F11 ATP5PF F2 F9
